Paper: PMC6882183
Gene lists read by software from the paper's tables and supplementary files (Rummagene). Names were converted to human gene symbols, whatever the organism studied; row order is not kept.

Column: 13024_2019_342_MOESM1_ESM.xlsx-Table_S1-Unnamed_1
Caption: We performed differentially expressed gene (DEG) analysis and examined the fold change of ~ **1**  Additional file 1: Table S1. T-stats* and adjusted p-values
Genes (120): AKT1 AMBRA1 ATF4 ATG10 ATG101 ATG12 ATG13 ATG14 ATG16L1 ATG16L2 ATG3 ATG4A ATG4B ATG4C ATG4D ATG5 ATG7 ATG9A ATG9B BAD BAG3 BCL2 BCL2L1 BECN1 BNIP3 BNIP3L CALCOCO2 CAMKK2 CBL DAPK1 DAPK2 DRAM1 FOXO3 FUNDC1 GABARAP GABARAPL1 GABARAPL2 GRB2 HDAC6 HRAS IRS1 IRS2 KRAS MAP1LC3A MAP1LC3B MAP1LC3B2 MAP1LC3C MAP2K1 MAP3K12 MAP3K15 MAP3K3 MAP3K5 MAP3K6 MAP3K7 MAPK1 MAPK10 MAPK14 MAPK3 MAPK8 MAPK9 MTOR NBR1 NRAS NRBF2 OPTN PDPK1 PIK3C3 PIK3CA PIK3CB PIK3CD PIK3CG PIK3R1 PIK3R2 PIK3R3 PIK3R4 PIK3R5 PIK3R6 PRKAA1 PRKAA2 PRKAB1 PRKAB2 PRKAG1 PRKAG2 PRKAG3 PTEN RAF1 RB1CC1 RETREG1 RHEB RPS6KB1 RPTOR RUBCN SH3GLB1 SMURF1 SNAP29 SOS1 SQSTM1 STBD1 STK11 STX17 TAX1BP1 TBK1 TECPR1 TFEB TOLLIP TP53 TP53INP2 TSC1 TSC2 ULK1 ULK2 ULK3 UVRAG VAMP8 VMP1 VPS33A VPS33B WDFY3 WIPI1 WIPI2
